Gene lists read by software from the paper's tables and supplementary files (Rummagene). Names were converted to human gene symbols, whatever the organism studied; row order is not kept.

Genes (35): HIF1A, MAPK3, IL4, SRC, STAT3, FOS, STAT1, CAV1, NR3C1, FYN, PTK2, PRKCA, AR, MAPK14, HSP90AA1, ESR1, MAPK1, IL10, NFKBIA, RELA, IL6, MAPK8, MYC, IL1B, IL2, AKT1, VEGFA, CDKN1A, TP53, PRKCB, JUN, TNF, NCOA1, EGFR, CCND1
Column: dddt-17-1613.nxml--Gene_Name
Caption: genes of TMDCD based on the parameters results of “DC”, “BC”, “CC”, and “stress” (**Table 2**)  DC, BC, CC, and Stress Information of HUB GenesSTAT3JUNSRCMAPK3MAPK1RELAMAPK14HSP90AA1TP53FOSESR1EGFRIL2HIF1AMYCAKT1STAT1TNFNR3C1MAPK8IL6ARFYNCDKN1ACCND1VEGFANFKBIAPTK2CAV1PRKCAPRKCBIL4IL1BIL10NCOA1

Genes (10): TP53, FOS, HSP90AA1, MAPK3, STAT3, MAPK14, MAPK1, JUN, RELA, SRC
Column: dddt-17-1613.nxml--Receptor_Proteins_PDB_Entry

Genes (6): TLR4, TRAF6, NLRP3, GSDMD, CASP1, GATA3
Column: dddt-17-1613.pdf-0-Gene_Name

Genes (14): MAPK1, ESR1, JUN, HSP90AA1, FOS, EGFR, TP53, MAPK3, SRC, HIF1A, STAT3, IL2, MAPK14, RELA
Column: dddt-17-1613.pdf-1-Gene_Name

Paper: PMC10243359
